Paper: PMC6852174
Gene lists read by software from the paper's tables and supplementary files (Rummagene). Names were converted to human gene symbols, whatever the organism studied; row order is not kept.

Column: IJC-145-3453-s003.docx-0-Table_S1_212genesignature_with_their_pvalue_in_discovery_JHMI-SC_cohort_and_FC_in_331R_system
Caption: and grouped into 10 modules based on gene expression fold change (Supporting Information Table **S1**)  Table S1 212genesignature with their p‐value in discovery JHMI‐SC cohort and FC in 331R system Table S2: Pathological characteristics of SC/NE‐like tumors and Adeno samples from prospective RP cohort Table S3: Correlation between calculated SCGScore and IC50 for lung cancer sample in GDSC cohort Table S4: Correlation between calculated Drug response scores and SCGScore in prospective RP patients. Higher correlation indicates higher potential response  Click here for additional data file
Genes (208): ACADSB, ACTL6B, ACYP1, ADCYAP1, ADD2, ADI1, ALDH1A3, AMD1, APLP2, ARHGAP6, ARHGEF2, ARHGEF37, ARHGEF5, ASPM, ASXL3, BAALC, BEX1, BMPR1B, BSN, CA10, CACNA1A, CAMK1D, CCND1, CD9, CDCA8, CDH2, CDKAL1, CDKN2A, CDKN2C, CDYL2, CELF3, CELF4, CHD7, CHGA, CHGB, CHRNA3, CIB1, CKS1B, CLSPN, COLEC12, CPLX2, CPNE3, CPNE4, CPT1C, CRABP1, CREB3L4, CROT, CRTAC1, CRYL1, CSGALNACT1, CWH43, CXXC4, CYB561, CYP39A1, DAND5, DCX, DHRS3, DONSON, DPYSL5, DSCAML1, E2F7, E2F8, EHF, ELL2, EMB, ENO2, EPN3, ERC2, ESPL1, EZH2, FKBP5, FOLH1, FRMD5, FSD1, FYN, GALNT7, GASK1B, GATA2, GLUD2, GNAZ, GPRIN1, GRHL2, GRP, GUCY1A1, H2AJ, HAUS8, HCN3, HOXB3, HOXD10, IDH1, IL1R1, ITGB3BP, JAKMIP2, KCNB2, KCTD16, KIF19, KLF9, KLHL14, KLK2, KLK4, KNTC1, KPNA2, LDAF1, LGALSL, LHX2, LIG1, LMNB1, LTBR, MAST1, MCM2, MCM3, MCM6, MLEC, MLLT11, MLPH, MYCN, NAV2, NCAM1, NELL1, NFASC, NFIX, NHSL3, NOL4, NOTCH2, NPPB, NRCAM, NRM, NRXN1, NUDT4, PCSK1, PDGFA, PEG10, PEX11A, PGBD5, PIEZO1, PLEKHG4B, PLEKHH1, PNPLA4, PPM1H, PRC1, PRELID2, PROX1, PSIP1, PSRC1, RAB27B, RAB3C, RB1, RBM38, RDH11, REST, REXO2, RFX2, RGS7, RIPK2, RNASEH2A, RNF182, RWDD2A, SCG2, SCG3, SCN3A, SERINC5, SERP1, SETD7, SEZ6L, SFT2D1, SGMS1, SH2D4A, SHOX2, SIDT2, SLC35F2, SLC36A4, SLCO3A1, SNCAIP, SRRM3, SRXN1, STAP2, STEAP4, STMN3, STX1A, SULT4A1, SVOP, SYP, SYT13, TACSTD2, TAGLN3, TAOK3, TIMELESS, TLCD3B, TMEM184C, TMEM192, TMEM87A, TMPRSS2, TNFRSF25, TOP2A, TPX2, TROAP, TRPM4, TRPV6, TUBA1C, TUT7, VIPR1, WWP1, ZCCHC24, ZHX2, ZNF217, ZNF350, ZNF613, ZNF615
